Paper: PMC11696079
Gene lists read by software from the paper's tables and supplementary files (Rummagene). Names were converted to human gene symbols, whatever the organism studied; row order is not kept.

Column: 41467_2024_55577_MOESM10_ESM.xlsx-Supplementary_Fig_28-Unnamed_1
Genes (8): HAVCR2, LAMP1, STAT5B, STAT5A, CXCL13, TIGIT, ZNF395, GZMB
